Paper: PMC4947265
Source: Rummagene, which extracts columns of genes from supplementary tables. Genes are given as human symbols even where the study used another organism, and not in the table's order.

Column: 13567_2016_355_MOESM1_ESM.docx-0-Gene_producta
Genes (10): IL22, TLR4, CCR10, CCL25, IL23A, NOD2, NOD1, CCR9, GAPDH, CCL28
